Paper: PMC3413892
Gene lists read by software from the paper's tables and supplementary files (Rummagene). Names were converted to human gene symbols, whatever the organism studied; row order is not kept.

Column: v1.xml-Table_1-Gene
Genes (6): ADCY2 PDE4DIP SH2D4B SLC44A5 SMARCAD1 SOX6
